Paper: PMC11952467
Gene lists read by software from the paper's tables and supplementary files (Rummagene). Names were converted to human gene symbols, whatever the organism studied; row order is not kept.

Column: media-1.pdf-2-Target
Genes (5): C3 CSF2 GAPDH IL6 SERPINA3
